Paper: PMC12446701
Source: Rummagene, which extracts columns of genes from supplementary tables. Genes are given as human symbols even where the study used another organism, and not in the table's order.

Column: sj-docx-2-wso-10.1177_17474930251334501.docx-1-Unnamed_0; sj-xlsx-3-wso-10.1177_17474930251334501.xlsx-ST3_-_full_results-Unnamed_1; sj-xlsx-3-wso-10.1177_17474930251334501.xlsx-ST6_-_excl_monogenic_diseases-Unnamed_1
Genes (23): ADAMTS15 ANGPTL6 ANK3 ARHGEF17 COL3A1 FBN1 FMNL2 LOXL2 NFX1 PCNT PKD1 PKD2 PMEPA1 PPIL4 RNF213 SMAD2 SMAD3 TBC1D2 TGFB2 TGFB3 TGFBR1 TGFBR2 THSD1
